Gene lists read by software from the paper's tables and supplementary files (Rummagene). Names were converted to human gene symbols, whatever the organism studied; row order is not kept.

Genes (1271): AASDH, ABCC5, ABCD4, ABCE1, ABHD13, ABHD2, ABHD3, ABHD6, ABI2, ABTB2, ACAN, ACAT1, ACER3, ACIN1, ACP1, ACTN1, ADAM23, ADCY2, ADCY5, ADGRA1, ADGRB3, AEBP2, AFAP1, AFAP1L2, AGMO, AGPAT4, AHSA1, AJAP1, AK9, AKAP19, AKNA, ALCAM, ALDH2, ALDH3A2, AMER2, AMOTL1, AMPH, ANAPC11, ANGPTL2, ANKFN1, ANKMY2, ANKRD10, ANKRD11, ANKRD12, ANKRD13D, ANKRD26, ANKRD33B, ANKRD37, ANKRD46, ANKRD50, ANKRD52, ANKUB1, ANP32A, ANTXR1, ANTXR2, ANXA6, APBA2, APC2, APOD, APOL2, APOLD1, APOO, APOOL, APPL2, APTX, ARFGAP2, ARFGEF1, ARFGEF3, ARHGAP10, ARHGAP18, ARHGAP22, ARHGAP44, ARHGEF11, ARHGEF3, ARHGEF4, ARHGEF40, ARHGEF6, ARHGEF7, ARID4A, ARID5A, ARID5B, ARIH1, ARL17A, ARL6IP4, ARMC8, ARPP21, ASAP1, ASAP3, ASB3, ASB7, ASCL1, ASF1A, ASTN2, ASXL1, ASXL3, ATAD2B, ATG12, ATG13, ATG16L2, ATG4B, ATOH8, ATOSA, ATP11C, ATP13A2, ATP2C1, ATP5F1C, ATP5F1E, ATP5ME, ATP5MK, ATP5PF, ATP6AP1, ATP8B1, ATPSCKMT, ATXN1, AUH, AZGP1, AZIN1, B3GALT2, B4GALNT4, B4GAT1, BAALC, BAG2, BAIAP2L1, BAMBI, BANF1, BARD1, BASP1, BAZ1A, BAZ2B, BBIP1, BBOF1, BCAN, BCAR1, BCAS1, BCAT2, BCCIP, BCHE, BCKDHB, BCL6, BCLAF1, BEND7, BET1, BIRC2, BLMH, BLZF1, BMPER, BNIP3L, BRD10, BRD8, BRD9, BRINP1, BTBD8, BTBD9, BTD, BTG1, BTG2, C10orf90, C12orf57, C16orf95, C17orf67, C19orf53, C1orf122, C1orf56, C2CD2, C2orf69, C2orf80, C5orf15, C6orf62, C9orf153, CA13, CA3, CAB39L, CABIN1, CACNA1E, CACNB2, CACYBP, CALCOCO1, CALD1, CALN1, CALR, CAP2, CAPN2, CAPN7, CARHSP1, CASTOR2, CBFB, CBR4, CC2D2A, CCDC126, CCDC14, CCDC59, CCDC90B, CCDC92, CCNB1IP1, CCNC, CCND3, CCNH, CCNI, CCS, CCT3, CCT4, CCT5, CCT7, CCT8, CD81, CDC50A, CDH12, CDH20, CDH23, CDK10, CDK11B, CDK14, CDK2AP2, CDKAL1, CDKL1, CDKL3, CDKN1B, CEBPD, CENPC, CEP126, CEP170, CEP20, CEP290, CEP83, CEP95, CEP97, CERT1, CES4A, CFAP96, CGGBP1, CHD2, CHD7, CHDH, CHIC2, CHORDC1, CHPT1, CHST11, CHST12, CHST15, CHST3, CIAO2A, CIRSR, CLASP1, CLDN12, CLEC2D, CLIP3, CLK1, CLOCK, CNOT2, CNTNAP2, CNTNAP3B, CNTNAP5, COBL, COL11A1, COL16A1, COL18A1, COL19A1, COL9A3, COLGALT1, COMMD2, COMMD6, COMT, COPS2, COPS9, COX19, COX20, COX6C, COX7C, CPEB2, CPEB4, CPQ, CRADD, CRB1, CRBN, CREBBP, CREBRF, CRELD1, CRIPT, CRLS1, CROCC, CRTAC1, CSGALNACT2, CSMD2, CTBS, CTDSP2, CTIF, CTSF, CTTN, CWF19L2, CXXC4, CYFIP2, CYP4V2, DAD1, DBX2, DCAF5, DCAKD, DCLRE1C, DCUN1D1, DDAH1, DDIT4, DDX17, DDX3Y, DEF8, DEK, DENND10, DERL1, DGKE, DHRSX, DHX34, DIP2C, DIXDC1, DLL1, DMTF1, DNAAF4, DNAJB6, DNAJC21, DNASE1, DNM3, DNMT3A, DOCK11, DOCK5, DOK5, DPH6, DPY19L2, DPY30, DPYSL2, DRC8, DSCAM, DSE, DSEL, DST, DTNBP1, DTX2, DTX4, DUSP1, DUSP26, DUSP6, DYNC1I1, DYNLL1, DYNLT1, DZIP1L, EBF1, ECI2, EDA, EDIL3, EEF1A1, EEF1D, EHD3, EIF1, EIF3F, EIF4B, EIF4E2, EIF4G2, ELF1, ELF2, ELN, ELOB, ELP2, EMC10, EMSY, ENHO, EPC2, EPHB1, EPS8, ERBB3, ERBIN, ERLEC1, ERO1B, ERRFI1, ETV1, ETV6, EWSR1, EXT1, EXTL1, EZH1, FAM107A, FAM133B, FAM13C, FAM151B, FAM177A1, FAM181B, FAM193B, FAM20C, FAM222A, FAM227B, FAM89A, FANCC, FARS2, FAU, FBXO11, FBXO3, FBXO32, FBXO42, FBXW5, FCHO2, FDFT1, FEM1B, FHIP2B, FHIT, FIGN, FIS1, FKBP2, FKBP4, FLNB, FLOT1, FLRT2, FMO5, FNBP1L, FOXO3, FOXP4, FOXRED1, FRG1, FRMD4A, FRMD4B, FTH1, FTL, FUBP1, FUT9, FXR1, GAB1, GABARAPL2, GABBR1, GABRB1, GADD45B, GALC, GANC, GBE1, GCNA, GDAP1, GFOD1, GKAP1, GLCCI1, GLRB, GLRX, GLS, GLT1D1, GNA12, GNAO1, GNG2, GNPDA2, GNPTAB, GOLGA3, GOLIM4, GOT2, GPAM, GPATCH2, GPBP1L1, GPR146, GPR17, GPR180, GPRASP3, GPRC5B, GPRIN3, GPS2, GRIA2, GRIA4, GRIK1, GRIK3, GSTO2, GTF2B, GTF2H2, GTF3A, GTF3C3, GYPC, H2AC6, H2AZ1, H4C3, HACD3, HACL1, HAGH, HAP1, HAS2, HBP1, HDAC4, HECTD4, HELZ, HERC4, HERC5, HERPUD1, HES6, HIBCH, HIVEP1, HIVEP2, HLCS, HMBOX1, HMGB1, HNF4G, HNRNPA2B1, HNRNPH1, HNRNPH3, HNRNPU, HOOK2, HP1BP3, HSBP1, HSPA2, HSPA4, HSPA4L, HSPA9, HTR2C, HUNK, IDH2, IFNGR2, IFRD1, IFT140, IFT172, IFT52, IFTAP, IGF1R, IGF2BP2, IGSF9B, IL6ST, ING4, ING5, INSYN2A, IQSEC1, IRAK1BP1, IRF2BP2, IRS1, IRX2, ITGA9, ITGAV, ITGB5, ITM2B, ITPKC, ITPRID2, JADE1, JADE2, JKAMP, JMY, JPH4, JTB, KANSL1, KANTR, KAT2A, KATNAL2, KATNIP, KAZN, KCNAB1, KCND3, KCNS3, KCTD3, KCTD6, KDM5B, KHDRBS3, KIAA0040, KIAA0232, KIAA0586, KIAA1549, KIAA1586, KIAA1671, KIAA1958, KIF19, KIF2A, KIF3A, KIF5A, KIFAP3, KIRREL3, KIZ, KLF15, KLHL1, KLHL28, KLRC4-KLRK1, KLRG1, KMT2E, KTN1, KY, KYAT1, KYAT3, LAMP1, LAMTOR4, LCA5, LCOR, LDHB, LDLRAD3, LEMD3, LGALS3BP, LHFPL2, LHFPL6, LIAS, LIMD1, LIMS1, LIN54, LMCD1, LMF1, LMO3, LMTK2, LONRF2, LPP, LRCH2, LRP10, LRP2BP, LRP4, LRRC37B, LRRC7, LRRN1, LRRTM2, LSM14A, LSM7, LTA4H, LTBP3, LYRM2, LZIC, MAD1L1, MAEA, MAF, MAGI1, MAIP1, MAK, MALRD1, MAN2A2, MAP2, MAP2K4, MAP2K5, MAP4K5, MAP7, MAPK10, MAPKBP1, MAPT, MARCHF3, MARCKS, MARK3, MAST1, MAX, MBTPS1, MCPH1, MDGA1, MED13L, MEF2A, MEIS1, MERTK, MESD, METTL14, METTL21A, METTL25, MFAP3L, MGA, MGAT3, MGAT4A, MGLL, MGST1, MIB1, MIMS1, MINPP1, MITD1, MKNK2, MLLT6, MMADHC, MMP16, MMP24OS, MOB1A, MOB1B, MOB2, MORC4, MPDZ, MPHOSPH8, MPP7, MPPED2, MPRIP, MPZL1, MRAS, MROH9, MRPL18, MRPL3, MRPS30, MRPS31, MRPS5, MRPS6, MSL2, MSRA, MT1E, MT1M, MT1X, MT2A, MT3, MTHFD1L, MTLN, MTMR1, MTMR14, MTR, MTSS2, MTURN, MXD4, MXI1, MYOT, MYT1, N4BP2, N4BP2L1, N4BP2L2, NAA16, NAA38, NACA, NAIP, NAP1L4, NAPEPLD, NARF, NASP, NAXE, NBDY, NBPF11, NBPF12, NBPF14, NBPF19, NCOR1, NDUFA1, NDUFA12, NDUFAF6, NDUFB11, NDUFB4, NDUFC1, NDUFS5, NDUFV1, NEDD4, NEDD9, NEK4, NEK6, NFATC2, NFKBIA, NFKBIZ, NGF, NIN, NIPAL3, NMNAT2, NMNAT3, NOL4, NOL8, NOP56, NOS1, NPAS2, NR2C2, NR2F1, NRIP1, NSA2, NSUN6, NT5C2, NTN4, NTPCR, NUBP1, NUDC, NUDT4, NUDT9, NUMBL, NUP210, NXPE3, OCIAD1, OGA, OGFRL1, OLIG1, OMG, OOEP, OPHN1, OSBPL1A, OST4, OTUD7B, OXR1, OXTR, P2RX7, PABPC1, PACSIN2, PALS2, PAN2, PAPOLA, PAPSS1, PARD3B, PARP9, PAX3, PBX3, PCBD1, PCBP2, PCDH7, PCDH9, PCDHB4, PCDHGA1, PCGF5, PCM1, PCMTD1, PCNP, PCNT, PCSK5, PDCD4, PDE3A, PDE6D, PDE7A, PDE7B, PDGFC, PDGFRA, PDHX, PDIA3, PDIA6, PDK1, PDK4, PDPN, PDXDC1, PELI1, PFDN5, PGAP1, PGM3, PGP, PGRMC2, PHACTR3, PHC2, PHF21A, PHF21B, PHF3, PHLDA1, PHLDB1, PHYHIPL, PIAS4, PICALM, PIEZO1, PIGC, PIGP, PIK3CA, PIP4P2, PITPNC1, PKD1, PKN2, PKNOX1, PKP4, PLAAT1, PLCG2, PLEKHA6, PLEKHA7, PLGLB1, PLOD1, PLOD3, PLPP3, PLPP4, PLPPR1, PLSCR4, PLXNB1, PMPCB, PNISR, PNMA2, PNPLA8, PNRC1, POC1B, POLK, POLN, POLR1C, PPA2, PPFIA2, PPID, PPM1B, PPM1E, PPM1K, PPP1R12A, PPP1R12B, PPP1R13B, PPP2R1B, PPP2R2B, PPP2R3C, PPP3CC, PPP6R3, PPT1, PRCP, PRDX1, PRDX6, PRH1, PRIM1, PRKAR1A, PRKD3, PRKG2, PRKX, PRMT2, PRPF40A, PRR5L, PRRC2C, PRRX1, PRXL2A, PSAT1, PSIP1, PTBP2, PTEN, PTGES3, PTGFRN, PTGR3, PTMS, PTPN14, PTPRD, PTPRJ, PUS10, PWWP2A, PWWP3A, PXDC1, PYGB, PYGL, PYGO1, RAB11A, RAB14, RAB27A, RAB30, RAB3GAP1, RAC1, RAD18, RAD23B, RADX, RAI2, RALGPS2, RALYL, RAMP1, RANBP2, RAPGEF4, RAPH1, RASA1, RASD1, RASSF4, RAVER2, RB1, RBBP6, RBIS, RBM12B, RBM33, RBM45, RBM48, RBM5, RBMS3, RBP1, RBPJ, RCOR1, RDX, RELA, RELL1, RESF1, REST, RFTN2, RFXAP, RGCC, RGMB, RGS7, RHOBTB3, RHOU, RHPN1, RIC3, RIDA, RIF1, RIN2, RIT2, RMND5A, RND2, RNF13, RNF144A, RNF150, RNF169, RNF182, RNF19A, RNF19B, RPGR, RPP38, RRBP1, RUFY3, RUFY4, RUNX1T1, RUVBL1, RYR1, S100A1, S100A10, SALL3, SAMD4A, SAMHD1, SAMTOR, SARAF, SAT1, SBF2, SCD5, SCN9A, SCRN1, SDK1, SELENOM, SELENOP, SELENOS, SEM1, SEPTIN7, SEPTIN8, SERINC3, SERP1, SESN1, SESN3, SF3B1, SGK3, SGMS1, SGPL1, SGSM1, SH3BP4, SH3GLB2, SHFL, SHISA6, SHOC1, SHPRH, SIPA1L1, SIPA1L2, SIRT2, SLC12A8, SLC1A1, SLC1A2, SLC22A15, SLC22A17, SLC22A23, SLC25A18, SLC25A23, SLC25A27, SLC25A28, SLC25A32, SLC25A40, SLC26A2, SLC35E3, SLC38A1, SLC38A2, SLC39A10, SLC39A14, SLC44A1, SLC7A2, SLC8A1, SLC9A9, SLIRP, SLITRK2, SLITRK4, SLITRK5, SLK, SMAD1, SMARCAD1, SMG9, SMIM12, SMOC1, SNAP23, SNORC, SNRNP35, SNRNP48, SNRPF, SNX1, SNX2, SNX25, SNX27, SOD1, SORL1, SOS1, SOX13, SOX5, SP110, SPACDR, SPART, SPATA6L, SPATS2, SPP1, SPSB1, SPSB4, SPTBN1, SRI, SRRM2, SRSF6, SSR2, ST13, ST6GAL1, ST6GAL2, ST8SIA1, STAMBPL1, STAT3, STIP1, STK17B, STK24, STK32A, STK32B, STMP1, STOX2, SUCLG2, SUGT1, SUSD6, SWAP70, SYCP3, SYN2, SYNC, SYNE1, SYNE2, SYNE3, SYT17, TAB1, TAB2, TAF1D, TAFA1, TANC1, TAPT1, TASOR, TATDN1, TBC1D1, TBC1D15, TBC1D19, TBC1D8, TBC1D8B, TCAF1, TCAF2, TCEAL4, TCF25, TCF7L2, TCP1, TDRD6, TECPR2, TENM1, TFDP2, THBS2, THBS4, TIAM1, TIAM2, TLE1, TLE2, TMCC3, TMED4, TMEM100, TMEM106C, TMEM132B, TMEM196, TMEM245, TMEM255A, TMEM45A, TMEM59L, TMEM68, TMLHE, TMOD1, TMOD3, TMT1A, TNFRSF11B, TNFRSF21, TNFSF13B, TNS2, TNS3, TOGARAM2, TOMM7, TPM1, TPST1, TPT1, TRA2A, TRAF3, TRAF3IP2, TRAK1, TRAPPC3, TRAPPC8, TRIM13, TRIM4, TRIM8, TRIM9, TRIQK, TRIR, TRIT1, TRO, TRPC4, TSC22D1, TSEN15, TSHR, TSPAN13, TSPAN18, TSPOAP1, TSPYL2, TTC1, TTC19, TTC28, TTC6, TTC7B, TTYH2, TUB, TUBB4A, TUT4, TXNRD1, TYRO3, UBA2, UBA5, UBAP1L, UBB, UBE2B, UBE2D1, UBE2D3, UBE2E2, UBE2G2, UBE4B, UBQLN1, UBR2, UBR5, UBXN7, UGP2, ULK1, UNC5A, UPF2, UQCC5, UQCC6, UQCRB, UQCRC2, UQCRH, USO1, USP22, USP33, USP45, USP46, UST, UTP23, UTY, VCAN, VPS29, VSTM2B, VWC2, WASHC1, WASHC4, WDR11, WDR19, WDR27, WDR41, WDR6, WDSUB1, WFDC1, WHRN, WIPF1, WRN, WWTR1, YAE1, YBX1, YBX3, YPEL1, YPEL2, YPEL3, YPEL5, YTHDC1, YY1, ZBED11, ZBED5, ZBTB1, ZBTB16, ZBTB20, ZBTB44, ZC3H15, ZCCHC2, ZDHHC11B, ZDHHC13, ZER1, ZFAND4, ZFAND5, ZFP36L1, ZFTRAF1, ZFYVE9, ZHX2, ZMAT4, ZMIZ1, ZMYM2, ZMYND8, ZNF106, ZNF24, ZNF26, ZNF281, ZNF32, ZNF365, ZNF397, ZNF398, ZNF471, ZNF516, ZNF519, ZNF546, ZNF549, ZNF565, ZNF568, ZNF586, ZNF608, ZNF638, ZNF667, ZNF680, ZNF706, ZNF710, ZNF718, ZNF737, ZNF761, ZNF800, ZNF827, ZNF862, ZNG1E, ZSWIM6, ZSWIM8, ZXDC
Column: Data_Sheet_1.csv--Table_S2_The_DEGs_of_OPCs

Genes (772): AARS1, ACAT2, ACOT13, ACP6, ACTG1, ACTN2, ACVR1C, ACYP1, ADAM12, ADAM19, ADAM32, ADAMTS12, ADAMTS18, ADAMTS4, ADAMTSL3, ADO, ADRM1, AGAP9, AGBL1, AHSA1, AIP, AJM1, AKR1B1, ALDH3A2, ALDH8A1, ALDH9A1, ALG2, AMFR, AMPD2, AMPD3, ANAPC11, ANKRD18A, ANKRD40, ANKRD7, AP1S2, APLP2, ARG2, ARL17B, ARL4A, ARLN, ARPC5, ASAH1, ASNS, ATF4, ATG10, ATP11C, ATP13A1, ATP1B1, ATP5MC3, ATP5ME, ATP5PF, ATPSCKMT, ATXN7L3B, AUP1, B2M, B3GAT3, BACE2, BAG2, BAIAP2L1, BAIAP2L2, BAMBI, BANF1, BCAP29, BCO2, BDH2, BEX4, BICD2, BIRC2, BMI1, BMS1, BRCA1, BRD2, BTD, BTF3, BTG1, C1orf56, C2orf69, C9orf153, CA2, CABYR, CACYBP, CAPS, CARD19, CAT, CCDC117, CCDC148, CCDC167, CCDC7, CCDC85C, CCDC90B, CCT4, CCT5, CCT6A, CCT7, CCT8, CD164, CD63, CDC42EP1, CDH12, CDH26, CDK10, CDK11A, CDK11B, CDK2AP2, CDKN1B, CDKN1C, CDR2, CELSR2, CEMIP2, CEP20, CERS2, CFAP161, CFAP20, CFAP251, CFAP70, CGGBP1, CHDH, CHORDC1, CHST2, CHST8, CIAO2B, CISD2, CLCN2, CLDN15, CMC1, CMPK1, CMTM5, CNIH3, COA3, COA4, COLGALT1, COMMD2, COMMD6, COPS6, COPS9, COX17, COX4I1, COX7A2, COX7C, CPB1, CPEB1, CRYAB, CSF1, CSTB, CTBS, CTSL, CUTA, CYB5R3, CYCS, CYSTM1, DAD1, DAZAP2, DBI, DCTN2, DCXR, DDR1, DDRGK1, DDX39A, DDX3Y, DEGS1, DEPDC1B, DESI2, DHCR24, DHCR7, DIRAS2, DMBT1, DNA2, DNAH12, DNAH14, DNAJA1, DNAJA4, DPYSL4, DUSP3, DUT, DYNLL1, DYNLT1, DYRK2, E2F4, E2F6, ECH1, ECHS1, EED, EEF1A1, EFCAB7, EFS, EI24, EID1, EIF1, EIF1B, EIF3D, EIF3G, EIF4E2, EIF5, EIF5A, ELMOD2, EMC10, EMC2, EMC6, EOGT, EPB41L4A, EPDR1, ERC1, ERCC6, ERG28, ERH, ERMP1, ERP29, ERRFI1, ESD, ETFB, EVI2A, FAAP20, FAM133B, FAM161A, FAM162A, FAM174C, FAM181B, FAM216A, FAM53C, FANCC, FASN, FAT1, FAT4, FBXO2, FBXO32, FDPS, FDX1, FKBP2, FKBP4, FLII, FMN1, FMO5, FNTB, FRMD8, FSD1, FTH1, GAB1, GABARAPL1, GABARAPL2, GALNT15, GARS1, GAS2L1, GATC, GCNA, GDE1, GET3, GIPC2, GIPR, GJC2, GK5, GLIPR2, GMFB, GNAZ, GNG5, GNPDA2, GOLM1, GPAA1, GPR135, GPR137, GPR137B, GPR62, GPS2, GRHPR, GRN, GSK3A, GSTK1, GSTP1, GTF3A, GTPBP10, GTPBP6, GTPBP8, H2AC6, H2AJ, H2AX, H2AZ1, HACD1, HAGHL, HCFC1R1, HDDC2, HDGF, HELLS, HERPUD1, HES6, HEY2, HINT1, HLA-C, HMG20B, HMGCLL1, HMGCR, HMGCS1, HMOX2, HNRNPH3, HPS1, HSBP1, HSD17B7, HSPA1A, HSPA1B, HSPA2, HSPA4, HSPA4L, HSPA8, HSPD1, HTATIP2, IARS1, IDH1, IDI1, IFI27L2, IFNGR1, IGIP, IL17RB, ING3, INPP1, INSIG1, INTS7, IP6K3, IRAK2, ISCA1, ISOC2, ITPKB, IVNS1ABP, JAKMIP3, JDP2, JKAMP, JMJD6, JPT2, KCNIP3, KCNJ9, KCNK1, KCNK12, KCNQ1, KCNS3, KDSR, KEAP1, KIAA0586, KLF6, KLHL9, KLK6, KLRG1, KMT5C, KRT10, L3HYPDH, L3MBTL4, LAMTOR4, LAMTOR5, LARP7, LDHB, LDLRAP1, LDOC1, LGALS1, LGALS3BP, LGALS8, LLGL1, LLPH, LRCH2, LRCH4, LRIF1, LRRC37A2, LRRC69, LSM4, LURAP1L, LYRM2, MAF, MAF1, MAFG, MAG, MAIP1, MAML3, MAP1LC3A, MAP3K10, MARCHF8, MARCKSL1, MAX, MAZ, MCRIP1, MCU, MCUB, MET, METTL21A, METTL4, MEX3C, MGAT1, MID1IP1, MIEN1, MKNK2, MLF2, MOCS2, MORC4, MOSPD2, MPDU1, MRPL18, MRPL3, MRPL40, MRPS26, MRPS33, MRPS6, MRTFB, MSH4, MSMO1, MSRA, MTLN, MTM1, MYDGF, MYL12B, MYOT, MZT2A, NAA20, NAA38, NAA60, NAAA, NACAD, NAPG, NARS1, NAXE, NBPF1, NBPF3, NCSTN, NDUFA1, NDUFAF8, NDUFB11, NDUFB2, NDUFC1, NEDD4L, NENF, NFKBIZ, NFXL1, NGFR, NHP2, NICOL1, NOL8, NPC2, NPTX2, NRIP1, NRP2, NSA2, NTPCR, NUDCD1, NUDCD2, NUDT9, NUP210L, NUPR1, OGFRL1, OOEP, OR7C1, OST4, OSTC, OTULIN, P3H2, P4HTM, PAN2, PAQR3, PAQR4, PARK7, PCED1A, PDE6B, PDIA2, PDK1, PEPD, PEX2, PEX5, PFDN2, PGLS, PGM5, PGRMC2, PHB1, PHC2, PHF1, PHF10, PHGDH, PHPT1, PIDD1, PIGC, PIGH, PIGP, PIM3, PIP4P2, PITHD1, PLA2G4C, PLCXD1, PLEKHA2, PLEKHB1, PLIN3, PLOD3, PLP1, PLPP2, PMP2, PMPCB, PNPLA7, PNRC1, PODXL2, POFUT4, POLDIP3, POLR1D, POLR2H, POLR2J, POLR2L, POPDC1, POU3F2, PPA1, PPDPF, PPIA, PPIB, PPID, PPP1R15B, PPTC7, PRDM10, PRDM6, PRDM8, PRDX1, PRH1, PRIMA1, PRKD3, PRTG, PSMA4, PSMB1, PSMB5, PSMB6, PSMB7, PSMC5, PSMD2, PTBP1, PTGR3, PTOV1, PURG, PUS7, R3HCC1, RAB27A, RAB3IP, RAB9A, RACGAP1, RAI14, RAMP3, RAN, RANBP3, RANBP6, RASGEF1C, RBBP7, RBIS, RBM11, RBM14-RBM4, RBM41, RBM48, RCBTB2, RECQL, RELA, RENBP, RFC3, RGMB, RHBDD3, RIMBP2, RNASEH2C, RNF167, RNF187, RNF6, RNPEPL1, ROM1, RRAGA, RRP1, RRP15, RSL1D1, RSU1, RTL8A, RTRAF, RUNX1, S100A1, S100A6, S100B, S1PR5, SALL3, SAMD1, SAT2, SBDS, SBF1, SC5D, SCCPDH, SCG5, SCRG1, SDCBP, SDHAF3, SDK1, SDR39U1, SEC11C, SEC23B, SELENOK, SEMA3C, SEPTIN8, SERHL2, SERPINB9, SERPINI1, SET, SETD7, SETMAR, SFMBT1, SFT2D1, SGTB, SH2D6, SHC4, SHISA7, SIAH2, SIGIRR, SIRT7, SKAP2, SKIC8, SLC16A1, SLC25A1, SLC25A23, SLC25A39, SLC25A48, SLC26A11, SLC27A6, SLC29A3, SLC2A9, SLC31A2, SLC35A5, SLC35E3, SLC35F3, SLC38A2, SLC39A6, SLC45A3, SLC4A2, SLC6A15, SLC6A6, SLC7A1, SLC7A11, SLIRP, SLITRK2, SMARCA1, SMIM10L1, SMIM29, SNORC, SNRNP48, SNRPN, SNX16, SNX18, SOCS4, SOD1, SORD, SOWAHA, SPATA1, SPOUT1, SPP1, SQLE, SREK1IP1, SS18, SSNA1, SSX2IP, ST13, ST8SIA1, STEAP1B, STIP1, STMN1, STOM, STUB1, STX3, STX4, SUGCT, SYNC, SYNM, SYPL1, SYTL2, SYVN1, TAF12, TAF7, TALDO1, TARS1, TBC1D8B, TBPL1, TCEAL4, TCEAL7, TCEAL9, TCP1, TDRD6, TENM4, TEX264, TF, THBS2, THEMIS2, TIMM13, TIMM9, TKT, TLE2, TMA7, TMED3, TMED5, TMEM140, TMEM147, TMEM163, TMEM179B, TMEM229B, TMEM242, TMEM258, TMEM273, TMEM38B, TMPRSS5, TMSB4X, TMUB1, TNPO1, TOMM7, TOP3B, TOPORS, TPGS1, TPP1, TPPP3, TRABD, TRIM16, TRIM28, TRIM36, TRIM8, TRIR, TRMT112, TSC22D1, TSR3, TTI1, TUBA1B, TUBB, TUBG2, TXNRD1, U2AF2, UBALD2, UBB, UBC, UBE2S, UBQLN2, UCHL1, UQCC2, UQCRFS1, UQCRQ, USP31, USP38, USP9Y, VASH1, VAT1L, VDAC1, VEGFB, VEGFD, VPS37A, VPS4A, VSIR, VXN, WRN, XXYLT1, YIPF3, YOD1, YWHAH, ZBED11, ZBTB10, ZBTB37, ZBTB43, ZC3H12B, ZC3H15, ZFAND4, ZFAT, ZFY, ZFYVE19, ZFYVE28, ZNF138, ZNF143, ZNF264, ZNF32, ZNF337, ZNF33B, ZNF365, ZNF488, ZNF549, ZNF565, ZNF571, ZNF595, ZNF675, ZNF680, ZNF766, ZNF892, ZNG1E, ZSWIM9
Column: Data_Sheet_2.csv--Table_S3_The_DEGs_of_oligodendrocyte

Paper: PMC11615075
